Paper: PMC9226030
Source: Rummagene, which extracts columns of genes from supplementary tables. Genes are given as human symbols even where the study used another organism, and not in the table's order.

Column: 41598_2022_14589_MOESM2_ESM.xlsx-List_of_dysregulated_transcript-Gene_Name
Caption: DESeq tool for analysis of differential expression of the transcripts. A total number of **1**  Supplementary Information 1
Genes (335): ABCC5, ACSM4, ACTB, ACTG1, ACTR1B, ADAMTS14, ADAMTS7, ADAP1, ADGRB2, ADORA2B, AFM, AGPAT2, AHNAK, AK8, AKAP12, AKT2, ANKRD9, APLP2, AQP7, ARHGAP4, ARHGAP8, ARHGEF11, ARID3A, ATF6B, ATRIP, ATXN7L2, BEGAIN, BFAR, BRD9, BTG1, C16orf82, C6orf132, C8orf74, CABYR, CACNG8, CACYBP, CAMKK1, CARM1, CARS2, CASZ1, CCDC174, CCDC181, CCDC186, CD34, CD74, CDC25A, CDC26, CDC34, CDYL2, CENPW, CEP41, CHD4, CHMP5, CIAPIN1, CIST1, CLEC16A, CNN2, COA8, COMMD9, COQ8A, CORO2A, CPSF7, CRY2, CSK, DDB2, DDX47, DDX5, DLG4, DNAJC2, DNM2, DTX3L, DUSP22, DYRK4, EEF2, EGLN2, EIF3M, ELAVL3, ELL, ENTR1, EP400, EPDR1, EPS15L1, ERMARD, EXOC3, FAM162A, FAM186A, FAM193A, FAM229A, FBN3, FBRSL1, FBXO15, FBXO31, FHDC1, FILIP1L, FOXJ2, FOXN1, FZD7, GANAB, GARIN2, GARIN3, GNB3, GRIN3B, GRK4, GRM6, GRM7, GRPEL1, GTPBP4, H3-3B, HCFC2, HDC, HMGB4, HNRNPA2B1, HNRNPL, HOXC8, HOXD13, IAPP, ICAM1, IFT122, IL17D, ILF3, INPP5K, INSRR, INTS3, IPMK, IQSEC1, JMJD4, JUNB, KHNYN, KIFC1, KLHL25, LDLRAD4, LEP, LGALS3, LHX5, LOXL1, LRFN3, LRP2BP, LRRC74A, LRRC8A, LUZP1, MAP3K12, MAP4K4, MEAK7, MED25, METTL25B, MIDN, MIER2, MLLT1, MNMIP1, MOCS1, MRPL21, MRPS22, MRPS25, MT-CO1, MT-CO2, MT-ND1, MT-ND2, MT-ND4, MT-ND5, MTSS2, MYBL2, MYBPHL, MYH7B, MYO15A, NAPB, NECAB3, NEK10, NEURL3, NFE2L2, NISCH, NKTR, NLRP13, NLRP3, NME9, NODAL, NOLC1, NQO2, NR1D2, NR2C1, NR2C2, NSUN4, NT5DC2, OC90, ODF2, OLFM2, OTUD4, PACSIN1, PADI2, PCBP1, PDGFRB, PELP1, PEMT, PEX1, PEX3, PFKFB4, PFN1, PHKA1, PHLDB3, PIGT, PIK3CG, PLAGL2, PLEKHM3, PLXDC1, PNPLA4, POLR1D, POLR2H, PPFIA4, PPIA, PPIE, PRDM4, PRDM8, PRDX6, PRKAG1, PRKCSH, PRKDC, PRMT8, PTPRF, PUS1, QDPR, RAB27A, RABEP2, RACK1, RAE1, RAMP1, RANGAP1, RECQL, RETREG3, RHOBTB2, RIC3, RIN3, RPL11, RPL14, RPL18A, RPL19, RPL3, RPL30, RPL31, RPL5, RPL8, RPLP0, RPS11, RPS12, RPS2, RPS28, RPS3, RPS8, RUNDC3A, SALL1, SAMD7, SBSN, SELENOI, SEMA7A, SEZ6, SF3B1, SFRP1, SFXN1, SH2D4A, SHISA5, SIN3B, SIRT3, SKIDA1, SLC24A1, SLC25A28, SLC35G2, SLC38A2, SLC7A1, SLC9C1, SMC1B, SMCP, SPATA32, SPI1, SPINT1, SRRM2, SS18, SSRP1, ST3GAL4, ST6GALNAC2, STAT5B, STEAP3, STK11IP, TAGLN2, TBL1X, TBL1XR1, TBX4, TCF25, TDG, TDRD9, TEX15, TEX264, TFCP2L1, TFG, THOC3, THTPA, TJP2, TLCD3A, TMEM221, TMEM242, TMEM33, TMOD1, TMSB10, TNRC6C, TPCN1, TPT1, TSHZ1, TSNARE1, TSSK6, TTF2, TTLL9, TTYH2, TUT7, TYRO3, UBALD2, UBP1, UBR4, UBTF, UPF1, VAC14, VRK1, VWA3A, WDR74, XPOT, ZC3H4, ZC3H8, ZER1, ZFR2, ZFYVE19, ZNF189, ZNF197, ZNF268, ZNF317, ZNF428, ZNF592, ZNF805, ZPR1, ZSCAN12

Column: 41598_2022_Article_14589.nxml--Gene
Caption: between high- and low-fertility bulls, we applied an integrated -omic approach and found that 50**4**  List of selected dysregulated genes used for correlating with in sperm functionalitySOCS2AKT1GCDHBDH1GUF1PMPCAACADSZBED8TFDP1NFIBPHBJUNB
Genes (19): ALYREF, APEH, BOLA3, CACYBP, DMRT1, FBXO28, FBXO32, HAAO, MIS12, POU5F1, PRKAB1, RPL12, SLC25A24, SPNS1, TAGLN, TGFB2, TMEM106C, TNFRSF1A, TXNDC9

Column: 41598_2022_Article_14589.nxml--Gene_name
Genes (12): ACADS, AKT1, BDH1, GCDH, GUF1, JUNB, NFIB, PHB1, PMPCA, SOCS2, TFDP1, ZBED8

Column: 41598_2022_14589_MOESM6_ESM.xlsx-Gene_regulation_Transcrip_vs_Pr-Gene_Name
Caption: study the proportion of transcripts that are translated in the spermatozoa. A total of **4**  Supplementary Information 5
Genes (181): ACADS, ACTL7B, ADA, ADCYAP1R1, ADISSP, AGTR1, AHCY, AIP, AKT1, ALKBH5, ALYREF, AP3M1, ARFGAP2, ASRGL1, ATG101, BCKDK, BCL2L2, BDH1, BLOC1S6, C10orf120, C18orf32, CABP4, CACYBP, CASP6, CCDC152, CCRL2, CD37, CD47, CDH5, CDK10, CHAD, CHCHD4, CLCN7, CLDN4, CNN2, CNPY3, CRYBA4, CSK, CSN2, CTSD, CXCL17, DCTN2, DDAH2, DDI1, DDX47, DGAT2, DNAAF1, DNAAF3, DNASE1L1, DRAP1, DYNC2LI1, EEF1G, EID2, EIF1AD, ELL3, ELMO3, ENTPD8, EPB42, ERMN, FAM110A, FAM228A, FBXO39, FGF5, FLOT1, FREY1, FSHB, GAL3ST1, GAL3ST3, GARIN2, GCDH, GNPDA1, GPR183, GPR39, GPRC5C, GRK1, GTSF1, GUF1, HAAO, HNRNPH2, HRG, HSD17B6, IKBIP, IL2RA, INA, IRF1, ISG20L2, ISOC2, ITIH4, JUNB, KRT26, KRT83, LECT2, LHX9, LSM4, MAPK13, MARCKSL1, MED30, MIER2, MINDY1, MIS12, MRPL38, NDUFV1, NECAP2, NFIB, NIT2, NUBP1, NXPH1, OARD1, P2RY1, PAFAH1B2, PANK3, PCID2, PFKL, PFN1, PGM1, PHB1, PIGW, PIH1D1, PIP4K2C, PLET1, PLPPR2, PM20D1, PMEL, PMF1, PMPCA, PNPO, POLR3K, PPM1B, PPP1R1B, PPP1R7, PRKAB1, PRSS37, PSMB6, PXMP4, PYCR1, PYCR3, RAD51D, RPL7, RPP40, RPS27A, RPSA, RSL1D1, RSPO3, SASH3, SCRN3, SEC22C, SIRAL1, SLC22A16, SLC25A4, SLC2A3, SLC30A3, SMARCD2, SMPDL3A, SMTNL2, SOCS2, SPATA22, SPC25, SPSB3, TAGLN, TBC1D7, TEKT4, TFDP1, THTPA, TIMM21, TIMM22, TIMP4, TKTL1, TMEM175, TMEM53, TMEM81, TNFRSF1A, TUBG2, TXNDC9, UTS2R, VEGFB, VGF, WDR55, WDR74, XRCC3, ZBED8, ZPR1

Column: 41598_2022_14589_MOESM6_ESM.xlsx-Significantly_common_Tr_Vs_Pr-Gene_name
Caption: study the proportion of transcripts that are translated in the spermatozoa. A total of **4**  Supplementary Information 5
Genes (11): CACYBP, CNN2, CSK, DDX47, GARIN2, JUNB, MIER2, PFN1, THTPA, WDR74, ZPR1
